Paper: PMC6145876
Gene lists read by software from the paper's tables and supplementary files (Rummagene). Names were converted to human gene symbols, whatever the organism studied; row order is not kept.

Column: 41467_2018_6056_MOESM1_ESM.docx-0-Target_genes
Caption: unevenly distributed throughout the cytoplasm of NECs in regions I–IV (Fig. 2d, Supplementary Fig. **1c**)  Supplementary Information
Genes (7): CCL2, CCL22, CCL25, CCL4, CCL5, CXCL2, GAPDH
